Gene lists read by software from the paper's tables and supplementary files (Rummagene). Names were converted to human gene symbols, whatever the organism studied; row order is not kept.

Genes (23): ANG, PRKN, PARK7, UCHL1, ATP13A2, SNCA, OPTN, SETX, PSEN2, GIGYF2, LRRK2, PINK1, HTRA2, SPG11, ABCA7, FBXO7, FUS, ALS2, PLA2G6, FIG4, TARDBP, ADAM10, VAPB
Column: v1.xml-Table_1-Gene_map_locus

Paper: PMC3084899
